Paper: PMC8172928
Source: Rummagene, which extracts columns of genes from supplementary tables. Genes are given as human symbols even where the study used another organism, and not in the table's order.

Column: 42003_2021_Article_2144.nxml--Gene; 42003_2021_Article_2144.nxml--Unnamed_5; 42003_2021_2144_MOESM3_ESM.xlsx-Supplementary_Data_3-Unnamed_4
Caption: genetic variants for each suPAR-associated locus were examined in two independent validation cohorts (Table **2**)  Results from the validation cohorts of the suPAR-associated variantsGeneNCFHPLA2R1LY75ST3GAL6HLA-DRAABOPLAUST3GAL4ASGR1CHST9PLAURFUT2
Genes (12): LY75 ST3GAL4 ABO PLAUR ST3GAL6 PLAU HLA-DRA FUT2 CHST9 PLA2R1 CFH ASGR1

Column: 42003_2021_2144_MOESM3_ESM.xlsx-Supplementary_Data_1-Unnamed_13
Caption: = 35,559 as well as in the Danish Blood Donor Study (DBDS) (N = **1**)  Supplementary Data 1-15
Genes (11): PLAUR FUT2 HLA-DRA ABO CHST9 ST3GAL4 ST3GAL6 CFH PLA2R1 PLAU ASGR1

Column: 42003_2021_2144_MOESM3_ESM.xlsx-Supplementary_Data_2-Unnamed_5
Caption: = 35,559 as well as in the Danish Blood Donor Study (DBDS) (N = **1**)  Supplementary Data 1-15
Genes (10): FUT2 HLA-DRA ST3GAL6 ST3GAL4 PLAUR PLAU CFH ASGR1 ABO PLA2R1

Column: 42003_2021_2144_MOESM3_ESM.xlsx-Supplementary_Data_14-Unnamed_5
Caption: = 35,559 as well as in the Danish Blood Donor Study (DBDS) (N = **1**)  Supplementary Data 1-15
Genes (14): LY75 LY75-CD302 SURF4 CAMK2G ABO CFH ST3GAL4 OBP2B SSRP1 NTN5 CD302 DCBLD2 FUT2 MAMSTR
